Paper: PMC10053149
Gene lists read by software from the paper's tables and supplementary files (Rummagene). Names were converted to human gene symbols, whatever the organism studied; row order is not kept.

Column: 12920_2023_Article_1488.nxml--Degree_A
Caption: The GO functional enrichment analysis of showed that 18**5**  Top Enriched gene ontology (GO) terms and KEGG pathways by the proposed cDEGs highlighting cKGsCLDN1CXCL8MMP7;CLDN1GUCA2AGUCA2B;GUCA2ACLCA4MMP7CA4ZG16CXCL8;CLDN1
Genes (5): CLCA4, MS4A12, CLDN1, GUCA2B, GUCA2A

Column: 12920_2023_Article_1488.nxml--BottleNeck_B
Genes (5): CXCL8, CLCA4, ZG16, CLDN1, MMP7

Column: 12920_2023_Article_1488.nxml--Betweenness_C
Genes (5): CXCL8, CLDN1, GUCA2A, MMP7, CA4

Column: 12920_2023_Article_1488.nxml--Stress_D
Genes (5): CXCL8, GUCA2A, CLDN1, GUCA2B, CA4

Column: 12920_2023_Article_1488.nxml--Gene-CpG
Genes (7): ZG16, CLCA4, CA4, GUCA2B, MS4A12, CEMIP, MMP7

Column: 12920_2023_Article_1488.nxml--cKGs
Genes (7): MMP7, CLDN1, ZG16, CXCL8, GUCA2A, CLCA4, CA4

Column: 12920_2023_1488_MOESM4_ESM.xlsx-Sheet1-Unnamed_5
Caption: the relationship of different tumors ininfiltrates immune cell types (B cell, CD8 T cell, CD**4**)  Additional file 4. Correlation between key genes (KGs) and immune infiltration levels in colorectal cancers (CRC)
Genes (10): CXCL8, GUCA2B, MMP7, GUCA2A, CEMIP, ZG16, CA4, CLCA4, ADH1C, CLDN1
